Source: Rummagene, which extracts columns of genes from supplementary tables. Genes are given as human symbols even where the study used another organism, and not in the table's order.

Genes (2020): A2M, AAAS, AARS1, AASDHPPT, ABCD3, ABCE1, ABCF1, ABCF2, ABHD12, ABHD14B, ABRACL, ACAA1, ACAA2, ACADM, ACADVL, ACAT1, ACAT2, ACIN1, ACLY, ACO1, ACO2, ACOT13, ACOT7, ACP1, ACSL3, ACSL4, ACSL5, ACTA1, ACTB, ACTL6A, ACTN1, ACTN4, ACTR1A, ACTR2, ACTR3, ACTR8, ADA, ADAR, ADGRE5, ADH5, ADI1, ADK, ADPGK, ADPRS, ADSL, ADSS2, AFG3L2, AGAP3, AGFG1, AGO1, AGO2, AGPS, AGTPBP1, AHCY, AHCYL1, AHNAK, AHSA1, AIFM1, AIMP1, AIMP2, AIP, AK2, AKAP8L, AKR1A1, AKR1B1, AKR7A2, ALDH16A1, ALDH18A1, ALDH1B1, ALDH4A1, ALDH7A1, ALDH9A1, ALDOA, ALDOC, ALPI, ALYREF, AMPD2, ANKRD31, ANLN, ANP32A, ANP32B, ANP32E, ANXA1, ANXA11, ANXA2, ANXA3, ANXA4, ANXA5, ANXA6, ANXA7, AP1G1, AP2B1, AP2M1, AP2S1, APEX1, API5, APIP, APMAP, APOBEC3B, APOBEC3C, APRT, AQR, ARCN1, ARF1, ARF4, ARFGEF1, ARHGAP1, ARHGAP15, ARHGAP17, ARHGAP45, ARHGDIA, ARHGDIB, ARHGEF1, ARHGEF2, ARHGEF6, ARIH2, ARL14EP, ARL8B, ARMC6, ARPC1A, ARPC1B, ARPC2, ARPC3, ARPC4, ARPC5, ARPC5L, ARRB1, ASNS, ASPH, ASS1, ATAD1, ATAD3A, ATF7IP, ATG3, ATIC, ATL3, ATP1A1, ATP1B3, ATP2A2, ATP5F1A, ATP5F1B, ATP5F1C, ATP5ME, ATP5MG, ATP5PB, ATP5PD, ATP5PF, ATP5PO, ATP6AP2, ATP6V1A, ATP6V1B2, ATP6V1C1, ATP6V1E1, ATP6V1H, ATXN10, ATXN2L, AZGP1, B2M, BABAM2, BAG2, BAG6, BANF1, BASP1, BCAP31, BCAS2, BCCIP, BCKDHA, BCKDHB, BCLAF1, BDH1, BID, BLMH, BLVRA, BLVRB, BOLA2, BOP1, BPNT1, BRAT1, BRCC3, BRIX1, BRK1, BSG, BTBD9, BTF3, BTK, BUB3, BUD31, BYSL, BZW1, BZW2, C1QBP, C2CD5, C3, C9orf78, CAB39, CABLES2, CACYBP, CAD, CALM1, CALR, CALU, CAMK2G, CAND1, CANX, CAP1, CAPG, CAPN1, CAPNS1, CAPRIN1, CAPZA1, CAPZA2, CAPZB, CARHSP1, CARM1, CARS1, CARS2, CASC3, CAT, CATSPERT, CBR1, CBS, CBX3, CBX5, CCAR1, CCAR2, CCDC124, CCDC22, CCDC47, CCT2, CCT3, CCT4, CCT5, CCT6A, CCT7, CCT8, CD320, CD44, CD59, CDA, CDC123, CDC37, CDC40, CDC42, CDC5L, CDC73, CDK1, CDK11B, CDK4, CDK5, CDK6, CDKN2A, CDV3, CEBPZ, CELF1, CELF2, CENPE, CERT1, CES1, CFL1, CHCHD2, CHCHD3, CHD1, CHD4, CHERP, CHMP2A, CHMP4B, CHMP5, CHORDC1, CHTF8, CIAO1, CIAPIN1, CIP2A, CIRBP, CISD1, CKAP4, CKAP5, CKB, CKS1B, CKS2, CLASP2, CLEC2B, CLIC1, CLIC4, CLNS1A, CLPX, CLTA, CLTC, CLUH, CMAS, CMBL, CMPK1, CMTR1, CNBP, CNDP2, CNN2, CNOT1, CNP, CNPY2, COA7, COASY, COLGALT1, COMT, COPA, COPB1, COPB2, COPE, COPG1, COPG2, COPS2, COPS4, COPS5, COPS6, COPS8, COPZ1, CORO1A, CORO1B, CORO1C, CORO7, COTL1, COX4I1, COX5A, COX5B, COX6B1, COX6C, COX7A2, CPNE1, CPNE3, CPS1, CPSF1, CPSF2, CPSF3, CPSF4, CPSF6, CPSF7, CPT2, CRIP1, CRKL, CRNKL1, CRTAP, CS, CSDE1, CSE1L, CSK, CSNK2A1, CSNK2A2, CSNK2B, CSRP1, CSTB, CSTF1, CSTF2, CTBP1, CTBP2, CTNNBL1, CTNND1, CTPS1, CTR9, CTSA, CTSB, CTSC, CTSD, CTSG, CTSZ, CTTN, CUL1, CUL2, CUL3, CUL4A, CUTA, CWC25, CWF19L1, CYB5R3, CYC1, CYCS, CYRIB, DAB2, DARS1, DAZAP1, DBI, DBN1, DBNL, DBR1, DBT, DCD, DCK, DCPS, DCTN1, DCTN2, DCTN3, DCTPP1, DCXR, DDB1, DDOST, DDT, DDX1, DDX18, DDX19A, DDX20, DDX21, DDX23, DDX24, DDX27, DDX39A, DDX39B, DDX3X, DDX41, DDX42, DDX46, DDX47, DDX5, DDX50, DDX6, DECR1, DEF6, DEK, DFFA, DHFR, DHX15, DHX16, DHX30, DHX36, DHX38, DHX9, DIAPH1, DIS3, DKC1, DLAT, DLD, DLST, DNAAF10, DNAAF5, DNAH17, DNAJA1, DNAJA2, DNAJA3, DNAJB1, DNAJB11, DNAJC11, DNAJC7, DNAJC8, DNAJC9, DNM1L, DNM2, DNMT1, DNPEP, DNPH1, DOCK2, DOK3, DPM1, DPP3, DPY30, DPYSL2, DR1, DRG1, DSG1, DSP, DSTN, DTYMK, DUT, DYNC1H1, DYNC1I2, DYNC1LI1, DYNLL1, DYNLRB1, EBNA1BP2, ECH1, ECHS1, ECI2, ECPAS, EDC3, EDC4, EDEM3, EDF1, EEF1A1, EEF1B2, EEF1D, EEF1E1, EEF1G, EEF2, EFHD2, EFTUD2, EHD1, EIF1, EIF1AX, EIF2A, EIF2AK2, EIF2B1, EIF2B3, EIF2D, EIF2S1, EIF2S2, EIF2S3, EIF3A, EIF3B, EIF3C, EIF3D, EIF3E, EIF3F, EIF3G, EIF3H, EIF3I, EIF3J, EIF3K, EIF3L, EIF3M, EIF4A1, EIF4A3, EIF4B, EIF4E, EIF4G1, EIF4G2, EIF4G3, EIF4H, EIF5, EIF5A, EIF5B, EIF6, ELAC2, ELANE, ELMO1, ELOB, ELOC, ELP1, ELP2, EMC1, EMC7, EMD, EMG1, ENO1, ENO2, ENOPH1, EP300, EPB41L2, EPPK1, EPRS1, ERAP1, ERH, ERI1, ERICH6B, ERLIN2, ERO1A, ERP29, ERP44, ESD, ESYT1, ESYT2, ETF1, ETFA, ETFB, EWSR1, EXOC2, EXOSC10, EXOSC4, EXOSC7, EXOSC9, EZR, FABP5, FADS2, FAF1, FAH, FAM120A, FAM162A, FANCI, FARSA, FARSB, FASN, FASTKD4, FAT1, FAU, FBL, FDPS, FECH, FEN1, FERMT3, FH, FIBP, FKBP1A, FKBP2, FKBP3, FKBP4, FKBP5, FKBP8, FLG2, FLII, FLNA, FLNB, FLOT1, FLOT2, FNBP1, FSCN1, FSIP2, FTSJ3, FUBP1, FUBP3, FUS, FXR1, FXR2, G3BP1, G3BP2, G6PD, GABPB1, GADD45GIP1, GALE, GALK1, GALNT2, GAMT, GANAB, GAPDH, GAR1, GART, GATAD2A, GATD3, GBE1, GCDH, GCLC, GCLM, GCN1, GDI1, GDI2, GEMIN4, GEMIN5, GET3, GFI1, GFPT1, GFUS, GGCT, GID8, GIGYF2, GINS4, GIT2, GLO1, GLOD4, GLRX, GLRX3, GLUD1, GLUL, GMDS, GMFG, GMPS, GNAI2, GNAI3, GNAS, GNB1, GNB2, GNL3, GNPDA1, GOLPH3, GON7, GORASP2, GPD2, GPI, GPKOW, GPX1, GRAP2, GRB2, GRHPR, GRK2, GRPEL1, GRSF1, GRWD1, GSPT1, GSPT2, GSR, GSTK1, GSTM1, GSTO1, GSTP1, GTF2E1, GTF2F1, GTF2F2, GTF2I, GTF3C1, GTF3C4, GTPBP1, GTPBP10, GTPBP4, GTSF1, GYG1, H1-10, H1-2, H1-4, H1-5, H2AZ1, H2BC18, H3C15, H4C1, HACD3, HADH, HADHA, HADHB, HAGH, HARS1, HAT1, HCFC1, HCLS1, HDAC1, HDAC2, HDGF, HDLBP, HEATR1, HEBP2, HECTD4, HELLS, HERC2, HEXB, HGH1, HGS, HIBCH, HINT1, HK1, HK2, HLA-B, HLTF, HMCES, HMGB1, HMGB2, HMGB3, HMGCS1, HMOX2, HNRNPA0, HNRNPA1, HNRNPA2B1, HNRNPA3, HNRNPAB, HNRNPC, HNRNPD, HNRNPDL, HNRNPF, HNRNPH1, HNRNPH2, HNRNPH3, HNRNPL, HNRNPLL, HNRNPM, HNRNPR, HNRNPU, HNRNPUL1, HNRNPUL2, HP1BP3, HPCAL1, HPF1, HPRT1, HSD17B10, HSD17B4, HSDL2, HSP90AA1, HSP90AB1, HSP90B1, HSPA14, HSPA4, HSPA4L, HSPA5, HSPA8, HSPA9, HSPB1, HSPBP1, HSPD1, HSPE1, HSPH1, HTATIP2, HTATSF1, HUWE1, HYDIN, HYOU1, HYPK, IARS1, IARS2, IDE, IDH1, IDH2, IDH3A, IDH3B, IDH3G, IDI1, IFI16, IFITM3, IFT27, IGBP1, IGF2BP1, IGF2BP2, IGF2BP3, IGF2R, IK, IKBKG, IKZF1, ILF2, ILF3, ILK, ILKAP, IMMT, IMPA1, IMPDH1, IMPDH2, INPP5D, IPO4, IPO5, IPO7, IPO9, IQGAP1, IQGAP2, IRF2BP2, ISY1, ITCH, ITGA4, ITGA5, ITGB1, ITGB2, ITPA, IVNS1ABP, IWS1, JCHAIN, JPT1, JUP, KARS1, KBTBD11, KCTD10, KDM1A, KDM3B, KEAP1, KHDRBS1, KHSRP, KIF11, KIF14, KIF15, KIF23, KIF2A, KIF2C, KIF4A, KIF5B, KPNA2, KPNA3, KPNA4, KPNA6, KPNB1, KPRP, KRT1, KRT10, KRT14, KRT16, KRT17, KRT18, KRT2, KRT5, KRT6A, KRT6B, KRT7, KRT77, KRT78, KRT8, KRT9, KTN1, KYNU, LACTB, LAMP1, LAMTOR1, LANCL1, LAP3, LARP1, LARP4, LARS1, LASP1, LBR, LCK, LCP1, LCP2, LDB1, LDHA, LDHB, LDLR, LETM1, LGALS1, LGALS3, LGALS8, LGALS9, LIG1, LIMA1, LMAN1, LMAN2, LMNA, LMNB1, LMNB2, LONP1, LPP, LRPAP1, LRPPRC, LRRC40, LRRC47, LRRC58, LRRC59, LRRC9, LRRFIP1, LSG1, LSM1, LSM14A, LSM2, LSM3, LSM4, LSM5, LSM6, LSM7, LTA4H, LUC7L2, LUC7L3, LYAR, LYPLA2, LZIC, M6PR, MACROD1, MACROH2A1, MAGED2, MAGOHB, MAGT1, MAN2B1, MANF, MAP1S, MAP2K1, MAP2K2, MAP2K3, MAP4, MAP4K4, MAPK1, MAPK12, MAPK13, MAPK14, MAPKAPK2, MAPKAPK3, MAPRE1, MAPRE2, MAT2A, MAT2B, MATR3, MAX, MBNL1, MCAM, MCCC2, MCM2, MCM3, MCM4, MCM5, MCM6, MCM7, MCMBP, MCTS1, MDH1, MDH2, ME1, MED20, MED24, MEPCE, MFAP1, MIF, MIOS, MKI67, MKRN2, MLST8, MMS19, MNDA, MOB1A, MORF4L1, MOV10, MPDU1, MPG, MPST, MRE11, MROH1, MRPL1, MRPL11, MRPL13, MRPL14, MRPL15, MRPL17, MRPL22, MRPL23, MRPL28, MRPL37, MRPL38, MRPL39, MRPL4, MRPL41, MRPL45, MRPL47, MRPS11, MRPS2, MRPS22, MRPS23, MRPS25, MRPS26, MRPS27, MRPS30, MRPS31, MRPS34, MRPS7, MRPS9, MRTO4, MSANTD2, MSH2, MSH6, MSI2, MSN, MT-CO2, MT1X, MTA2, MTAP, MTCH2, MTDH, MTHFD1, MTHFD1L, MTHFD2, MTMR14, MTPN, MTREX, MX2, MYBBP1A, MYCBP, MYCBP2, MYDGF, MYG1, MYH9, MYL12B, MYL6, MYO18A, MYO1F, MYO1G, MYOF, MZB1, MZT1, NAA10, NAA15, NACA, NAE1, NAMPT, NANS, NAP1L1, NAP1L4, NAPA, NAPG, NARS1, NASP, NAT10, NAXE, NCAPD2, NCAPG, NCAPH, NCBP1, NCBP2, NCBP2AS2, NCKAP1L, NCLN, NDRG1, NDRG3, NDUFA10, NDUFA5, NDUFA6, NDUFA8, NDUFAF2, NDUFB10, NDUFS1, NDUFS2, NDUFS3, NDUFS5, NDUFS8, NDUFV2, NEDD8, NEK7, NENF, NEU1, NHERF1, NIBAN1, NIBAN2, NIFK, NIP7, NIPSNAP1, NIT2, NLN, NMD3, NME7, NMT1, NNT, NOA1, NOB1, NOL4L, NOLC1, NOMO2, NONO, NOP10, NOP2, NOP56, NOP58, NOSIP, NPC2, NPEPPS, NPLOC4, NPM1, NPM3, NQO1, NRBP1, NRDC, NSF, NSFL1C, NSUN2, NSUN5, NT5C2, NT5DC1, NTPCR, NUCB2, NUCLEOLIN, NUDC, NUDCD1, NUDCD2, NUDT16L1, NUDT2, NUDT21, NUDT5, NUMA1, NUP153, NUP155, NUP188, NUP205, NUP210, NUP37, NUP50, NUP54, NUP62, NUP93, NUTF2, NXF1, OARD1, OAS3, OAT, OGDH, OGFR, OGT, OLA1, OPA1, OSBP, OSTF1, OTUB1, OXCT1, OXSR1, P3H1, P4HA1, P4HB, PA2G4, PABPC1, PABPC4, PABPN1, PACSIN2, PACSIN3, PAFAH1B1, PAFAH1B2, PAFAH1B3, PAICS, PAK2, PAPSS1, PARK7, PARN, PARP1, PBDC1, PBK, PCBP1, PCK2, PCMT1, PCNA, PCNP, PDAP1, PDCD10, PDCD11, PDCD4, PDCD5, PDCD6, PDCD6IP, PDE12, PDHB, PDHX, PDIA3, PDIA4, PDIA6, PDK1, PDLIM1, PDLIM5, PDS5A, PDS5B, PDXDC1, PDXK, PEA15, PEBP1, PELO, PES1, PFAS, PFDN1, PFDN2, PFDN4, PFDN5, PFDN6, PFKL, PFKM, PFKP, PFN1, PGAM1, PGAM5, PGD, PGK1, PGLS, PGM1, PGM2, PGM3, PGRMC1, PHB1, PHB2, PHF5A, PHF6, PHGDH, PIBF1, PIN1, PIN4, PIR, PKM, PLA2G4A, PLEC, PLEK, PLIN3, PLK1, PLOD1, PLOD3, PLPBP, PLS3, PML, PMM2, PMPCA, PMPCB, PMVK, PNN, PNO1, PNP, PNPT1, POFUT1, POGLUT3, POGZ, POLD1, POLD2, POLD3, POLDIP2, POLE3, POLR1C, POLR2A, POLR2B, POLR2C, POLR2H, POLR2L, POLRMT, POP1, POR, PPA1, PPA2, PPAT, PPIA, PPIB, PPID, PPIF, PPIH, PPIL1, PPIP5K2, PPM1G, PPME1, PPP1CB, PPP1R12A, PPP1R14B, PPP1R8, PPP2CA, PPP2R1A, PPP2R1B, PPP2R2A, PPP2R5C, PPP4R2, PPP5C, PPP6C, PPP6R1, PPP6R3, PPT1, PRAM1, PRC1, PRDX1, PRDX2, PRDX3, PRDX4, PRDX5, PRDX6, PREB, PREP, PRIM1, PRIM2, PRKAA1, PRKACA, PRKAR1A, PRKAR2A, PRKCD, PRKCSH, PRKDC, PRKRA, PRMT1, PRMT3, PRMT5, PRP4K, PRPF19, PRPF3, PRPF31, PRPF38A, PRPF38B, PRPF4, PRPF40A, PRPF6, PRPF8, PRPS1, PRPS2, PRPSAP1, PRPSAP2, PRRC2A, PRRC2C, PRTN3, PRXL2A, PSAP, PSAT1, PSIP1, PSMA1, PSMA2, PSMA3, PSMA4, PSMA5, PSMA6, PSMA7, PSMB1, PSMB2, PSMB3, PSMB4, PSMB5, PSMB6, PSMB7, PSMB8, PSMC1, PSMC2, PSMC3, PSMC4, PSMC5, PSMC6, PSMD1, PSMD10, PSMD11, PSMD12, PSMD13, PSMD14, PSMD2, PSMD3, PSMD4, PSMD5, PSMD6, PSMD7, PSMD8, PSMD9, PSME1, PSME2, PSME3, PSMF1, PSMG1, PSMG2, PSPC1, PTBP1, PTBP2, PTCD3, PTGES3, PTMA, PTPN1, PTPN11, PTPN2, PTPN6, PTPRC, PTPRS, PTRH2, PUF60, PUM3, PURA, PURB, PUS1, PUS7, PWP1, PWP2, PXK, PYCR1, PYCR2, PYGB, PYGL, QKI, RAB10, RAB11B, RAB14, RAB1A, RAB1B, RAB21, RAB2A, RAB35, RAB3GAP2, RAB44, RAB5C, RAB6A, RAB7A, RAB8B, RAC1, RAC2, RACK1, RAD21, RAD23A, RAD23B, RAD50, RAE1, RALY, RAN, RANBP1, RANBP2, RANBP3, RANGAP1, RAP1GDS1, RARS1, RASAL3, RAVER1, RB1, RBBP4, RBBP7, RBM10, RBM12, RBM14, RBM17, RBM22, RBM25, RBM26, RBM3, RBM39, RBM8A, RBMS1, RBMX, RBX1, RCC1, RCC2, RCN1, RCOR1, RDX, RECQL, RETN, RFC1, RFC2, RFC3, RFC4, RFC5, RHOA, RHOG, RIOX2, RMDN1, RNASEH2A, RNASEH2B, RNASEH2C, RNASET2, RNF114, RNH1, RNMT, RNPEP, RNPS1, RO60, RPA1, RPA2, RPA3, RPAP3, RPIA, RPL10, RPL10A, RPL11, RPL12, RPL13, RPL13A, RPL14, RPL15, RPL17, RPL18, RPL18A, RPL19, RPL21, RPL22, RPL23, RPL23A, RPL24, RPL26, RPL27, RPL27A, RPL28, RPL29, RPL3, RPL30, RPL31, RPL32, RPL34, RPL35, RPL35A, RPL36, RPL36A, RPL37, RPL37A, RPL38, RPL4, RPL5, RPL6, RPL7, RPL7A, RPL7L1, RPL8, RPL9, RPLP0, RPLP1, RPLP2, RPN1, RPN2, RPRD1B, RPS10, RPS11, RPS12, RPS13, RPS14, RPS15, RPS15A, RPS16, RPS17, RPS18, RPS19, RPS2, RPS20, RPS21, RPS23, RPS24, RPS25, RPS26, RPS27, RPS27A, RPS28, RPS29, RPS3, RPS3A, RPS4X, RPS5, RPS6, RPS6KA1, RPS6KA3, RPS6KA5, RPS6KB1, RPS7, RPS8, RPS9, RPSA, RRBP1, RRM1, RRM2, RRP1, RRP12, RRP15, RRP1B, RRS1, RSL1D1, RSU1, RTCA, RTCB, RTF1, RTF2, RTN4, RTRAF, RUFY1, RUNX1, RUVBL1, RUVBL2, S100A11, S100A13, S100A4, S100A6, S100A9, S100P, SACM1L, SAE1, SAFB, SAP18, SAP30, SAR1A, SARNP, SART1, SART3, SASH3, SATB1, SBDS, SCCPDH, SCP2, SDF2, SDF4, SDHA, SDHB, SEC11A, SEC16A, SEC22B, SEC23B, SEC23IP, SEC24C, SEC24D, SEC31A, SEC61G, SEH1L, SEPHS1, SEPTIN1, SEPTIN6, SEPTIN9, SERBP1, SERPINB1, SERPINB2, SERPINB5, SERPINB6, SERPINH1, SET, SETDB1, SF1, SF3A1, SF3A2, SF3A3, SF3B1, SF3B2, SF3B3, SF3B4, SF3B5, SF3B6, SFN, SFPQ, SFXN1, SFXN3, SGTA, SH2D1A, SH3BGRL, SH3BGRL3, SH3GL1, SH3GLB1, SH3KBP1, SHC1, SHMT2, SKIC8, SKP1, SLC16A3, SLC1A5, SLC25A1, SLC25A12, SLC25A13, SLC25A3, SLC25A5, SLC25A6, SLC2A1, SLC3A2, SLIRP, SLK, SLTM, SMARCA4, SMARCA5, SMARCC1, SMARCC2, SMC1A, SMC2, SMC3, SMC4, SMCHD1, SMN1, SMS, SMU1, SND1, SNRNP200, SNRNP40, SNRNP70, SNRPA1, SNRPB, SNRPB2, SNRPC, SNRPD1, SNRPD2, SNRPD3, SNRPE, SNRPF, SNRPG, SNTB1, SNU13, SNW1, SNX1, SNX12, SNX2, SNX3, SNX5, SNX6, SOAT1, SOD1, SOD2, SON, SORD, SPART, SPC25, SPECC1, SPN, SPOUT1, SPRYD3, SPTAN1, SPTBN1, SPTBN4, SQOR, SQSTM1, SRBD1, SRI, SRM, SRP14, SRP54, SRP68, SRP72, SRP9, SRPK1, SRPRA, SRPRB, SRRM1, SRRM2, SRRT, SRSF1, SRSF10, SRSF11, SRSF2, SRSF3, SRSF4, SRSF5, SRSF6, SRSF7, SRSF9, SSB, SSBP1, SSR1, SSR4, SSRP1, ST13, STAG1, STAG2, STARD9, STAT1, STAT3, STAT6, STAU1, STAU2, STIP1, STK26, STK39, STK4, STMN1, STOM, STOML2, STRAP, STRBP, STT3A, STT3B, SUB1, SUCLA2, SUCLG1, SUCLG2, SUGT1, SULT1A1, SUMF2, SUPT16H, SUPT4H1, SUPT5H, SUPT6H, SUPV3L1, SYK, SYMPK, SYNCRIP, TAF15, TAGLN2, TALDO1, TARDBP, TARS1, TARS2, TAX1BP1, TBC1D2B, TBC1D4, TBC1D8B, TBCA, TBCB, TBCD, TBCE, TBL1XR1, TBL3, TCEA1, TCERG1, TCF7L2, TCOF1, TCP1, TECR, TFAM, TFB1M, TFCP2, TFRC, THOC2, THOC3, THOC6, THOP1, THRAP3, THUMPD3, THYN1, TIAL1, TIMCC, TIMM13, TIMM44, TIMM50, TIMM8A, TIMM9, TIPRL, TKFC, TKT, TLE3, TLN1, TM9SF2, TMA16, TMED10, TMED9, TMOD3, TMPO, TMSB10, TMSB4X, TMX1, TNPO1, TNRC6B, TOE1, TOMM22, TOMM34, TOMM40, TOMM5, TOMM70, TOP1, TOP1MT, TOP2A, TOP2B, TOR1AIP1, TPD52L2, TPI1, TPM1, TPM3, TPM4, TPP1, TPP2, TPR, TPRKB, TPT1, TRA2A, TRA2B, TRAP1, TRIM21, TRIM25, TRIM26, TRIM27, TRIM28, TRIM33, TRIP13, TRMT10C, TRMT112, TRMT6, TRMT61A, TRNT1, TRRAP, TSFM, TSLIG3A, TSLIG3B, TSN, TSNAX, TSR1, TST, TTC1, TTC4, TTC9C, TTLL12, TTN, TUBA1C, TUBA4A, TUBB, TUBB4B, TUBB6, TUBG1, TUBGCP2, TUBGCP3, TUBGCP4, TUBGCP5, TUBGCP6, TUFM, TWF1, TWF2, TWNK, TXLNA, TXN, TXNDC12, TXNDC17, TXNDC5, TXNDC9, TXNL1, TXNRD1, TYMS, U2AF1, U2AF2, U2SURP, UAP1, UAP1L1, UBA1, UBA2, UBA3, UBA5, UBA6, UBAP2L, UBE2D3, UBE2I, UBE2K, UBE2L3, UBE2M, UBE2N, UBE2T, UBR5, UBTF, UBXN1, UCHL3, UCHL5, UCK2, UFC1, UFM1, UGDH, UGGT1, UGP2, UHRF1, UMPS, UNC13D, UNC45A, UPF1, UQCRB, UQCRC1, UQCRC2, UQCRQ, UROD, USO1, USP10, USP13, USP14, USP39, USP5, USP7, UTP18, UTP4, VAPA, VAPB, VARS1, VASP, VAT1, VAV1, VBP1, VCL, VCP, VDAC1, VDAC2, VDAC3, VIM, VPS35, VPS4B, VRK1, VTA1, WAPL, WARS1, WAS, WASF2, WBP11, WDR1, WDR12, WDR18, WDR3, WDR36, WDR70, WDR75, WDR77, WDR82, WDR87, WIPF1, WRN, WRNIP1, XAB2, XPNPEP1, XPO1, XPO5, XPOT, XRCC5, XRCC6, XRN2, YARS1, YBX1, YBX3, YTHDF1, YTHDF2, YWHAE, YWHAG, YWHAH, YWHAQ, YWHAZ, ZC3H11A, ZC3H15, ZC3H4, ZC3H7A, ZC3HAV1, ZC3HAV1L, ZCCHC3, ZCCHC8, ZEB2, ZFP36L2, ZFR, ZMYM3, ZNF207, ZNF516, ZNF622, ZNFX1, ZPR1, ZRANB2, ZYX
Column: jciinsight-6-142149-s254.xlsx-Supplemental_Table_S2a-Unnamed_5; jciinsight-6-142149-s254.xlsx-Supplemental_Table_S2c-Unnamed_5
Caption: Supplemental Table 2

Genes (596): ACIN1, ACTA1, ACTB, ACTBL2, ACTG1, ACTL8, ACTR3, ADAR, AGAP3, AGO2, AIMP1, AKAP1, ALB, ANXA2, AP2M1, APOBEC3B, APOBEC3C, AQR, ARPC1B, ARPC3, ARPC4, ATAD3A, ATF7IP, ATP5F1A, ATP5F1B, ATP5F1C, BANF1, BCAS2, BCKDHA, BOLA2, BOP1, BRIX1, BTBD9, BTF3, BUD31, C2CD5, C3, CA2, CABLES1, CAD, CALCOCO2, CALM1, CALR, CAP1, CAPZA1, CAPZB, CAT, CBFB, CCAR1, CCT4, CCT8, CD36, CDC40, CDC5L, CDK5, CEBPA, CELF2, CFL1, CHD4, CHMP4B, CIAO2B, CLIC1, CLTC, CMSS1, CMTR1, COLGALT1, COPA, CORO1A, CORO1C, CPSF1, CPSF6, CPSF7, CREM, CRNKL1, CS, CSNK2A1, CSNK2A2, CSNK2B, CTBP1, CTBP2, CTPS1, CTSG, CUL3, DARS1, DAZAP1, DBT, DCD, DDX1, DDX17, DDX21, DDX39B, DDX3X, DDX41, DDX5, DEF6, DEK, DHX15, DHX30, DHX37, DHX9, DKC1, DLAT, DLD, DLST, DNAJA1, DNAJB1, DNAJC3, DNAJC9, DNMT1, DOCK2, DR1, DRAP1, DYNLL1, EEF1A2, EEF1D, EEF1G, EEF2, EFTUD2, EIF1AX, EIF2AK2, EIF2S1, EIF2S3, EIF4A1, EIF4A3, EIF6, ELAVL1, ENO1, EP300, EPRS1, ERH, ERLIN1, EWSR1, EZR, FARSB, FASN, FAU, FBL, FIBP, FKBP5, FLII, FLNA, FLOT1, FLOT2, FMR1, FUBP1, FUS, FXR1, GANAB, GAPDH, GAR1, GLO1, GMFG, GNAI2, GNB1, GNB2, GSN, GTF2I, GTPBP10, GTPBP4, H1-10, H1-2, H1-4, H1-5, H2AC7, H2AX, H2AZ1, H2BC15, H3-4, H4C1, HADHA, HADHB, HERC2, HMGB1, HMGB2, HMGB3, HNRNPA0, HNRNPA1, HNRNPA2B1, HNRNPA3, HNRNPAB, HNRNPC, HNRNPD, HNRNPDL, HNRNPF, HNRNPH1, HNRNPH2, HNRNPH3, HNRNPK, HNRNPL, HNRNPM, HNRNPR, HNRNPU, HNRNPUL1, HNRNPUL2, HSD17B10, HSP90AA1, HSP90AB1, HSP90B1, HSPA5, HSPA8, HSPA9, HSPB1, HSPD1, HSPH1, HYOU1, IARS1, IGF2BP3, ILF2, ILF3, IMPDH2, IQGAP1, KARS1, KCNAB2, KCTD10, KDM1A, KHDRBS1, KHSRP, KIDINS220, KIF2C, KIF4A, KLHL12, KRT1, KRT10, KRT14, KRT2, KRT5, KRT6A, KRT9, LAP3, LARP1, LCP1, LDB1, LDHB, LGALS1, LGALS8, LGALS9, LMO7, LRPPRC, LRRC59, LRRFIP2, LSM3, LSM4, LSM5, LSP1, LUC7L2, LYN, MAGOH, MAGOHB, MAP4K4, MAPK14, MATR3, MB21D2, MCM3, MCM5, MCM7, MIOS, MNDA, MOV10, MRPL49, MRPS2, MRPS22, MRPS23, MRPS27, MRPS28, MRPS34, MRTO4, MSANTD2, MSI2, MSN, MTA2, MVB12A, MYCBP2, MYH10, MYH9, MYL12A, MYL6, MYL6B, MYL9, MYO18A, MYO1C, MYO1F, MYO1G, MZT1, MZT2B, NACA, NAP1L1, NARS1, NCBP1, NHP2, NME7, NMT1, NOA1, NOL11, NOL4L, NONO, NOP10, NOP2, NOP56, NOP58, NPM1, NSF, NSUN5, NTPCR, NUCLEOLIN, NUDT21, OGDH, OLA1, P4HB, PA2G4, PABPC1, PABPC4, PABPN1, PARP1, PCBP1, PCBP2, PCMT1, PCNA, PDCD11, PDCD6, PDCD6IP, PDHA1, PDHB, PDHX, PDIA3, PDIA6, PDS5A, PDS5B, PES1, PFN1, PGK1, PHB1, PHB2, PHF5A, PHGDH, PKM, PLEC, PLK1, PNN, PNPT1, POLRMT, POP1, PPAN, PPIA, PPIB, PRDX1, PRDX6, PRKDC, PRKRA, PRPF19, PRPF40A, PRPF8, PRPS1, PRSS1, PRTN3, PTBP1, PTBP3, PTCD3, PUM1, PURA, PURB, RAC2, RAD21, RAE1, RALY, RANBP2, RARS1, RBBP4, RBM22, RBM28, RBM39, RBM8A, RBMX, RCC2, RECQL, RIOK2, RNH1, RNPS1, RPA1, RPA2, RPA3, RPL10, RPL10A, RPL11, RPL12, RPL13, RPL13A, RPL14, RPL15, RPL17, RPL18, RPL18A, RPL19, RPL21, RPL22, RPL23, RPL23A, RPL24, RPL26, RPL27, RPL27A, RPL28, RPL29, RPL3, RPL30, RPL31, RPL32, RPL34, RPL35, RPL35A, RPL36, RPL4, RPL5, RPL6, RPL7, RPL7A, RPL7L1, RPL8, RPL9, RPLP0, RPLP1, RPLP2, RPN1, RPS10, RPS11, RPS12, RPS13, RPS14, RPS15, RPS15A, RPS16, RPS17, RPS18, RPS19, RPS2, RPS20, RPS23, RPS24, RPS25, RPS26, RPS27A, RPS28, RPS3, RPS3A, RPS4X, RPS5, RPS6, RPS7, RPS8, RPS9, RPSA, RRS1, RSL1D1, RTCA, RTCB, RTRAF, RUNX1, RUNX2, RUVBL1, RUVBL2, S100A4, SAP18, SARAF, SATB1, SBNO1, SEC13, SEC16A, SEC23IP, SEC31A, SETDB1, SF1, SF3A3, SF3B1, SF3B2, SF3B3, SF3B4, SF3B5, SFPQ, SKP1, SLC25A5, SLC25A6, SLIRP, SLK, SMC1A, SMC3, SMU1, SND1, SNRNP200, SNRNP40, SNRNP70, SNRPA, SNRPA1, SNRPB, SNRPD1, SNRPD2, SNRPD3, SNRPE, SNW1, SQOR, SQSTM1, SRP14, SRP9, SRPK1, SRSF1, SRSF10, SRSF2, SRSF3, SRSF4, SRSF7, SRSF9, SSB, SSBP1, SSRP1, STAG1, STAG2, STAU1, STAU2, STOM, STRBP, SUB1, SUPT16H, SUPV3L1, SYNCRIP, TAOK3, TARDBP, TAX1BP1, TBC1D4, TCP1, TFB1M, TFCP2, TFEB, TMOD2, TMOD3, TOE1, TOP1, TOP2A, TOP2B, TPM1, TPM3, TPM4, TRA2A, TRA2B, TRIM21, TRIM27, TRMT6, TRMT61A, TRRAP, TSG101, TSLIG3B, TSR1, TTN, TUBA1B, TUBA1C, TUBA4A, TUBB, TUBB4B, TUBG1, TUBGCP2, TUBGCP3, TUBGCP4, TUBGCP5, TUBGCP6, TUFM, TWNK, TXLNA, TXN, U2AF1, U2AF2, UBE2N, UBP1, UBR5, UBTF, UPF1, USP13, USP9Y, UTP20, VRK2, VRK3, WDR12, WDR36, XRCC5, XRCC6, XRN2, YBX1, YTHDC1, YTHDC2, YTHDF2, YWHAE, YWHAG, YWHAQ, ZC3H11A, ZC3H7B, ZCCHC3, ZEB2, ZFP36L2, ZMYM3, ZNF516
Column: jciinsight-6-142149-s254.xlsx-Supplemental_Table_S2b-Unnamed_5
Caption: Supplemental Table 2

Paper: PMC7934867
